Paper: PMC13579680
Gene lists read by software from the paper's tables and supplementary files (Rummagene). Names were converted to human gene symbols, whatever the organism studied; row order is not kept.

Column: v1.xml-Table_2-Gene
Genes (7): APPL1, COL4A3, COL4A4, COL4A5, FLNA, MSTO1, UQCRC1

Column: mmc1.docx-0-Gene_Symbol
Genes (27): ACTN4, ALMS1, APOA1, APOL1, ARHGDIA, C3, CD151, CFB, CFTR, CLCN5, CLTC, COL4A1, COL4A3, COL4A4, COL4A5, COL4A6, COL6A3, CTNS, CUBN, CXCR4, DGKE, DLC1, E2F3, EMP2, ETV1, F11, SCARB2

Column: mmc1.docx-0-Gene_Symbol_1
Genes (27): CD46, CFH, CFI, FAT1, FGA, FN1, GATA3, GLA, GPC5, HBB, HLA-B, HLA-DRB1, ITGA3, ITGB4, ITSN1, ITSN2, LAMA5, LAMB2, LMNA, LMNB2, LMX1B, MAFB, MGAT5, MYH9, MYO1E, NOTCH2, NPHP3

Column: mmc1.docx-0-Gene_Symbol_2
Genes (26): ABCA1, ANLN, KAT2B, MSTO1, NPHS2, NUP85, PAX2, PLG, PMM2, PODXL, PTPRO, SGPL1, SMARCAL1, SORL1, SPTBN1, SREBF1, TFE3, TGFB1, THBD, TNFSF14, TRIM27, TRPC6, UQCRC1, VHL, WT1, ZMPSTE24

Column: mmc1.docx-0-Gene_Symbol_3
Genes (27): ALG1, ANKFY1, CDK20, COQ6, COQ8B, CRB2, GAPVD1, GNE, INF2, KANK1, KCTD1, KIRREL1, KIRREL2, MAGI2, NUP133, NUP160, NUP205, OSGEP, PDSS2, PLCE1, PLLP, SLC29A3, TNS2, TP53RK, TPRKB, XPO5, YAP1

Column: mmc1.docx-0-Gene_Symbol_4
Genes (21): ARHGAP24, AVIL, CD2AP, CFHR5, COQ2, KANK2, KANK4, LAGE3, MMACHC, NPHS1, NUP107, NUP93, OCRL, PDPN, SYNPO, TBC1D8B, TET2, TMEM216, TRIM8, TTC21B, WDR73

Column: mmc1.docx-1-Gene_Symbol
Genes (27): ACTA2, ACTC1, ACVRL1, APC, APOB, ATP7B, BAG3, BMPR1A, BRCA1, BRCA2, BTD, CACNA1S, CALM1, CALM2, CALM3, CASQ2, COL3A1, DES, DSC2, DSG2, DSP, ENG, FBN1, FLNC, GAA, GLA, HFE

Column: mmc1.docx-1-Gene_Symbol_1
Genes (27): KCNQ1, LDLR, LMNA, MAX, MEN1, MLH1, MSH2, MSH6, MUTYH, MYBPC3, MYH11, MYH7, MYL2, MYL3, NF2, OTC, PKP2, PMS2, PRKAG2, PTEN, RB1, RET, RPE65, RYR1, RYR2, SMAD3, SMAD4

Column: mmc1.docx-1-Gene_Symbol_2
Genes (27): HNF1A, KCNH2, PALB2, PCSK9, RBM20, SCN5A, SDHAF2, SDHB, SDHC, SDHD, STK11, TGFBR1, TGFBR2, TMEM127, TMEM43, TNNC1, TNNI3, TNNT2, TP53, TPM1, TRDN, TSC1, TSC2, TTN, TTR, VHL, WT1

Column: mmc1.docx-2-Gene
Genes (17): ABCA1, ATAD3A, CDH2, CFH, COL4A1, CXCR4, DNA2, FAT1, GPC5, ITGB3, ITGB4, KANK1, NOTCH2, PIEZO2, SORL1, SYNPO, TNS2

Column: mmc1.docx-3-Gene
Genes (10): APOA1, APOB, C3, COL4A1, COQ2, FAT1, GAPVD1, LMNB2, NOTCH1, PLG

Column: mmc2.xlsx-SNPs_INDEL-Unnamed_1
Genes (23): ABCC6, ALMS1, APPL1, CLCN1, COL4A3, COL4A4, COL4A5, COL5A3, CYP21A2, DYNC1H1, FLG, FLNA, G6PD, GJB2, HMBS, ITGA3, MSTO1, MYH7, NPHS2, POLG, RYR1, SAMD9, UQCRC1

Column: mmc2.xlsx-CNVs-Genes
Genes (36): ABCA7, ABHD12, AMMECR1, AR, ARX, ATAD3A, ATP7A, ATRX, BBS9, C1GALT1C1, CBS, DROSHA, FHL1, FLNA, GATA1, HNRNPH1, HYDIN, IKBKG, MAMLD1, MECP2, MED12, MYLK, NOBOX, NSDHL, OPN1LW, PI4KA, PMP22, PMS2, PRPS1, RAB39B, RP1, STRC, SYNJ1, TRAPPC10, UPF3B, WASHC5

Column: mmc2.xlsx-CNVs-ClinGen_Gene
Genes (21): ABCD1, ABHD12, ATRX, BCOR, CBS, CUL4B, EDA, F8, IKBKG, MTM1, MYLK, NSDHL, PAK3, PMP22, RAB39B, STRC, TIMM8A, TRAPPC10, UPF3B, WAS, ZIC3
